Paper: PMC8045401
Source: Rummagene, which extracts columns of genes from supplementary tables. Genes are given as human symbols even where the study used another organism, and not in the table's order.

Column: 12920_2021_Article_954.nxml--Name
Caption: downloaded from STRING and the PPI network was constructed using Cytoscape. The network contained **2**  Characteristics of 24 hub genes obtained from a significant module of the PPI networkEZH2KIF11ASPMHMMRCEP55CDC20BUB1BPRC1RRM2TOP2APBKKIF20AMCM2KIF23NUSAP1NCAPGKIF15MELKNDC80CENPFKNTC1KIF18BE2F8GINS1
Genes (24): PRC1 E2F8 KIF18B NDC80 CENPF KNTC1 GINS1 KIF20A KIF11 EZH2 CEP55 NCAPG ASPM RRM2 BUB1B HMMR TOP2A KIF15 NUSAP1 PBK MCM2 KIF23 CDC20 MELK
